Paper: PMC8907593
Source: Rummagene, which extracts columns of genes from supplementary tables. Genes are given as human symbols even where the study used another organism, and not in the table's order.

Column: Table10.XLSX-FIGURE-9-C-node1
Caption: Click here for additional data file
Genes (23): CLDN1, CLDN10, CLDN11, CLDN12, CLDN14, CLDN15, CLDN16, CLDN17, CLDN18, CLDN19, CLDN2, CLDN20, CLDN22, CLDN23, CLDN24, CLDN25, CLDN3, CLDN34, CLDN4, CLDN5, CLDN6, CLDN7, CLDN8

Column: Table10.XLSX-FIGURE-9-C-node2
Caption: Click here for additional data file
Genes (23): CLDN10, CLDN11, CLDN12, CLDN14, CLDN15, CLDN16, CLDN17, CLDN18, CLDN19, CLDN2, CLDN20, CLDN22, CLDN23, CLDN24, CLDN25, CLDN3, CLDN34, CLDN4, CLDN5, CLDN6, CLDN7, CLDN8, CLDN9

Column: Table1.DOCX-0-Gene
Caption: Click here for additional data file
Genes (23): CLDN1, CLDN10, CLDN11, CLDN12, CLDN14, CLDN15, CLDN16, CLDN17, CLDN18, CLDN19, CLDN2, CLDN20, CLDN22, CLDN23, CLDN24, CLDN25, CLDN3, CLDN4, CLDN5, CLDN6, CLDN7, CLDN8, CLDN9

Column: Table9.XLSX-Sheet1-Unnamed_0
Caption: Click here for additional data file
Genes (18): CLDN1, CLDN10, CLDN11, CLDN12, CLDN14, CLDN15, CLDN16, CLDN18, CLDN19, CLDN2, CLDN20, CLDN3, CLDN4, CLDN5, CLDN6, CLDN7, CLDN8, CLDN9
